Paper: PMC11167435
Gene lists read by software from the paper's tables and supplementary files (Rummagene). Names were converted to human gene symbols, whatever the organism studied; row order is not kept.

Column: main.nxml-Table_1-Gene_Symbol
Genes (17): COL5A3 BMP4 KDR PLAU SPP1 MSLN TMEM132A ITGB3 COL16A1 SERPINA1 COL15A1 COL7A1 GNG4 COL6A6 CDH2 CHRDL1 C3

Column: mmc2.xlsx-q0_05_FC0_6-Table_S2_DE_genes_in_SSCL_pericytes_related_to_Figure_1_RED-upregulated_genes_padj_0_05_and_log2FC_0_6_BLUE-downregulated_genes_padj_0_05_and_log2FC_-0_6
Genes (1105): SLC6A15 TCF21 CHD5 DSC2 ZNF850 COL17A1 RAC2 NEDD4 KLF8 ADAMTS10 CITED2 ARLN KLHL5 GALNT5 ZNF641 VLDLR LZTS3 SFRP4 ACP6 CHN1 ASPM FBXO32 ITPR1 TGOLN2 LRIG1 BCAR3 BGN EXOC6B RPS5 BMPR2 ACVR1B GALNT12 FAM219A IL1RAP PKHD1L1 GABRA2 ALKAL2 ENTPD1 FRK WDR44 KIF21B ACTL10 DIAPH3 PLPP3 SACK1G ACOT11 SULT1E1 GNAZ KCNJ8 DOK5 PRELP CRIP1 TMEM52B FGD6 CDH8 ADH4 PLXNB2 AGRN CITED4 MLPH NID2 SLC47A1 TNFRSF1B ARHGAP6 MPDZ ITGA7 ASS1 HNMT IDE CAVIN2 STAR ARSI EIF1AY C7 DOCK8 DSC3 UPK1B RPL13A KIF21A C3 CLEC3B ZNF503 RESF1 EFS CCK CXADR ACSS1 DISP1 ATF7IP2 EMID1 TSPAN15 GKN1 SEC14L1 CBX1 AGFG1 SYNGR1 SCN7A SYNC TBX2 PCOLCE2 WLS PROKR1 FRRS1L ADAMTS15 NOTCH2 PEG10 LMOD1 FJX1 WFDC1 KIAA1549L STIM2 FAT1 CST2 MFSD2A SMG8 SPP1 MPP4 ITSN1 GALNT10 NHSL3 ZFP36L2 YES1 WNT4 ITGAV KLHL29 EDA PDE6B ACSM3 CCL13 PPARG COBLL1 BCHE GNB3 MTURN C3AR1 FGFR3 FOXG1 PPP1R13L TNFSF18 WNT2B SLITRK2 BHLHE40 PDE9A MGAT4C SPATA13 LHFPL2 SECISBP2L EIF3F HIP1R KIT CARD10 HSPB8 ULBP2 MAGI1 SLC4A2 MYB PLXNB3 ALDH3A2 PCOLCE GFOD1 GRIA1 RPL28 APLP2 FAM167A BTN2A2 SPINT1 FIBCD1 FMO2 ZNF185 ARHGEF3 DDX60 OPHN1 FABP4 FBN2 SPRY2 CCND2 RNF43 CH25H WSB1 IGSF9 JCHAIN GPLD1 MAPK8IP2 SPRY3 MPP2 METTL26 CXXC5 ENC1 RPS3A LOXL4 SLC6A9 KAT2B MBP UTY PDGFD GRB7 RPS6 CRABP2 AMIGO2 RASAL3 TBC1D17 NHERF1 SH3RF2 PTPRH MMP3 FEZ1 SYPL2 HSPB6 SLITRK4 CPA4 MCTP2 HIVEP3 EVPL DMTN AGL ALS2CL CDA ATP2C1 GRIP1 ARHGEF16 TSPAN8 ZBTB18 ITGAX KBTBD11 IGDCC4 STK4 CSMD3 KCTD8 NRARP STC1 CRYBG1 NACA LTBP2 FABP3 ABCA1 OMG BAALC ANXA8 FER SHTN1 TMEM150A PPP1R13B RPS28 TRIM55 CDK18 TNFSF8 FHL1 PAEP TNFRSF8 KCNH2 KAZALD1 EXT2 EDNRB HDAC9 MFAP4 TPM1 MMP15 ANO3 TBXA2R SLC46A3 GPRC5A HSD17B2 IL16 FGL2 DHRS3 RASL12 COL8A1 INSC ACAP3 FANCB SLC26A6 KLK10 ITGB4 BTG1 PDE10A SDK1 FGFR4 ITLN2 ITPK1 CEP126 ZDHHC20 CAV1 EZR APLN ACP3 RPL3 RPL36 CEP112 ROR1 LGALS3 DUSP10 PCED1B CYFIP2 C1QTNF7 PLP1 ERMP1 PLEKHB1 MYADM NCOR2 MBOAT7 KRT8 RPS6KA3 LTBP4 NEBL GPRIN3 SDHAF3 NPR3 CYRIB ATP5F1D YBX3 PTPRB KLK11 FAM110C PRSS16 PLPP4 HAND2 PLEKHG5 TLR4 NHSL1 GGH TGFBR1 TPPP ZNF90 FMR1 NCEH1 ENTPD7 EPHB2 CD248 DIP2B ESYT3 LRRN4 TNFRSF9 ZP1 CKB DUOX1 STK26 CDH24 SHROOM4 PPM1H MEIS2 RPL31 BEGAIN GSTT2 MASP1 PDGFRB TAP1 FRMPD4 DACT3 ZNF581 GATA2 BCL2A1 SLC44A2 AKR1C1 KIAA1549 PLOD2 ANXA3 DNAJC12 PSAT1 CDHR3 RAPGEF4 MAML3 GLUL CADPS SLC12A8 RPL24 ALDH5A1 ARHGEF26 KLF5 CAMK2N1 GPM6B ZFX FCRLB RPS12 PLIN4 MX2 NCOA1 ORAI3 RAB27B PLEK2 CXCL14 SORCS2 HACD2 PSCA GPR158 F2R DACT2 CPED1 PITPNC1 CORO2B RTTN CRLF1 TSLP AMMECR1 USP9X CSN1S1 SFMBT1 CELSR1 AFDN B4GALT5 ZFYVE9 TENT5C MATN2 OAS2 PRKCH VSIR SHC2 ELF4 TBX18 A2M CUL4B PELI2 BCOR LRP8 AKR1A1 SGPP2 LAMA3 VTN USP9Y WWC2 NSMCE1 SERPINB8 ZNF680 C11orf96 RPL26 OASL MAOB CD38 EEF1B2 PLCD3 VWCE RGMB RGCC NPTX1 OSGIN2 MCEE SKIL CSDC2 EREG KCNJ15 TAFA3 TNC COL6A2 LRRN2 RDH5 DIAPH2 HTRA1 DLG1 GABRA5 RNF157 RNF152 COL5A3 LRG1 SULF1 MICALL2 ME3 SH2D4A RASGRP3 GMDS MEOX2 PLCXD2 EDNRA PAQR5 RARRES1 INSYN1 RBM47 ATP7B PLAC9 KCNC4 ELFN2 ADAM10 ARHGAP5 MYH10 CEACAM1 RPL10A CCR1 LRP2 RHOU SPTAN1 CA8 CADM4 CYP2S1 SH2B2 SALL2 DOK4 ATP6V1G2 SRSF12 AKR1C2 CASK RPL6 ANOS1 ST6GAL1 RCOR2 RPE65 WNT5B RSAD1 TMEM37 GALNT9 ST3GAL1 MX1 GNPTAB MYCT1 FPR1 TIAM2 CCN5 SEMA6B PCSK1N SLC39A8 CX3CL1 DDX3Y PPP1R3G AKAP6 BLTP3A SEMA6A COX7A1 CXCL5 ERN1 ABTB3 NEK7 PRKCI ARHGAP25 CCDC102B SLC4A11 TRIM6 HACD1 PGM2 USP43 GREB1L ANKRD24 PEX6 PIK3C2B RAPH1 SCARA5 SMIM3 ZBTB5 DPYSL3 VANGL2 ZDHHC13 KDR MAN1C1 PABPC1 KCNMA1 CHRDL1 SLC2A9 IGSF9B DNAJC3 NDP SEC14L4 ZBED3 MN1 ANXA8L1 IFI6 KRT7 SOCS2 ARHGAP31 LTBP1 STAU2 BDKRB2 CLCN5 FN1 ARHGAP22 TNFRSF13C SAMTOR CALB2 CDKN2B ACER3 SYNE3 CNR1 MXRA8 PARP12 CTIF PTBP3 POSTN CSF2RB MMP24 FRMD4B TGFBR3 WFIKKN2 GLDC SFMBT2 GATA6 MATCAP2 TMTC2 VNN1 DNALI1 KCNB1 SEMA4F ITPKA LETMD1 NKX3-1 TBX20 SKP2 EPB41L4A MALL MBOAT2 C3orf52 CCDC86 AGFG2 MALT1 OTULINL TAB2 TDG C10orf143 IL17RC CCL5 EHHADH VSIG1 GAMT PTPN6 NFYB PGM5 COXFA4L2 YIF1A B4GALT4 FRMD5 FLVCR2 PIEZO2 PLEKHA4 ADGRD1 LAMP2 EXTL1 NUAK1 DMPK ALAD NR1H4 LONRF2 KANK2 SERPINA1 HLA-C GCH1 TES ITLN1 ATXN1 TENM3 LAMC3 HES7 GPR4 ADGRG2 ENPP1 COL16A1 EML1 STOX2 PTK2B PTPRQ ATP8B4 ITPR2 ILDR2 TIPARP BASP1 HHIPL1 PIGS LSAMP PPP3CB CA13 DENND2A GGA2 ABLIM2 DGAT2 CCDC85C SCAND3 IL1B SULF2 CEND1 SYT15 CBR3 ATP1B1 UCN2 CRAT FOXP4 OGDHL SPATA6 TNIK MGAM PDZRN3 SLC12A2 CDH3 LOXL1 SHISAL1 ADAM19 ADRA1D HLA-B MYH15 RAI2 SUGCT CLIP2 EBF1 KDM5D FBXO2 PDZK1IP1 ANKMY1 PTGS1 ADAMTS3 FHAD1 EIF3E XKR3 DAB2IP C19orf73 SNX10 RPS18 GPR87 MCRIP2 OAS3 BMP4 IFNLR1 NES GPC4 ADAMTS9 KIAA1755 PTGER2 CAMK2A SGMS2 ETV1 CCNYL1 RPL22L1 HOXC8 FBXL7 ERBB3 ADGRG4 RTN4RL1 ICAM1 KLF4 SAMD3 LEPROTL1 PLEKHG3 TBC1D8 LMO4 GPRC5B GLS KCTD13 PPP1R14C EFR3B PRRX1 TNFAIP8 SYT7 SLC4A3 ADGRA2 TRIM26 RPS6KA1 SP140 ADGRF4 NEFL RHPN2 TMEM178A RAB40A ATP10D PACSIN2 KCNAB1 NDRG2 ZBED2 DYSF MRGPRF PHTF1 MYRF RNF112 SSX2IP PDGFRL SRGAP3 NR4A2 GBP4 LYRM1 SOD3 ANO9 RAB11FIP1 MDK LLGL2 TMEM184A UACA NDNF ANO4 KLHL4 MACF1 RPL8 DAPK1 C1orf54 JPH1 SH3YL1 RPL10 SEL1L3 SNCA PPP1R3F GAL RNF182 TWIST2 TRIM17 DENND5B CEMIP2 SARM1 GYG2 RAD18 GIPR HLA-F SYNPO2L SLC37A1 GSN CPEB4 DNAJC22 SLC8A1 EGLN1 PODXL2 RARB COL21A1 PPP4R4 KRT18 TRIOBP SLC22A15 WNT16 SAMD11 ZNF792 SCG2 BICDL1 MICAL2 ITGA10 MGLL FLNB ADGRG6 SLC16A1 RAB13 MLLT11 PCDH18 PRR16 LRRC1 ARHGAP23 MOV10L1 ABHD12B PTPRJ TENT4B RAMP2 TMEM245 SLC16A6 OTUB2 IFI27 IMPDH2 TG SIGLEC15 LXN EPDR1 VWA8 PTGDR2 FILIP1L SLC1A3 CMPK2 NDRG4 GPR143 PHACTR1 KLHDC10 SNTB1 PCDH7 PHYHD1 DDX60L HS6ST3 VEGFD GBE1 ST3GAL6 SLIT3 TUBB4A PATJ APOL1 TFAP2A PPL ADAMTS5 BBC3 RPL32 RPS4Y1 CRADD ANKRD35 SNED1 GPR162 ITIH5 JAKMIP2 GNG4 FMN2 PIK3C2A MSLN TDRKH BNC1 STRIP2 TLE3 ZNF771 DYNC1I1 ASH2L PKP2 COL6A1 LRATD2 SLC25A13 AFMID USP54 RAC3 DDR1 GUCY1A2 MCAM CYP17A1 C6orf132 TMEM154 PITPNM3 SEMA4B RAB3IP GNS S100A4 ARHGEF5 NR0B1 CACNA2D3 TCAF1 PLCL1 DDX3X RFX8 TXNRD1 HKDC1 NCOA7 RPS15A CTTNBP2 NYAP1 GDF11 PHLPP1 DAAM2 GCA KANK1 ST18 FGFBP1 NR1H3 AP1M2 PCDH1 SAP30 PKIG TCIM ATP6V0A4 AFF1 PIP4K2C ABAT DSG2 DNER SPMIP4 CACNB2 B3GNT2 MYO5B ADCY4 CCDC152 ZFHX4 SVIL RPRD1A COL6A6 ARSG HAGHL SPAG1 GAL3ST1 MST1R ST3GAL5 PDE4DIP ZNF93 GDAP1 DNAJC6 ELOVL5 CCDC85B ETV6 ERAP2 STRBP RPL7A ZNF385D CYGB MAP6 DAB2 PLK2 IL17RE SULT1A1 CTHRC1 MYORG NFATC1 RPS11 TRAF1 COL15A1 C11orf68 CHST3 CGREF1 SLC43A1 GSDME RPL23A SGK1 PLAU CSRNP3 CYP1B1 CCDC106 TMEM151A ARAP2 PKP3 FKBP7 ERBIN SLC22A3 CLEC14A EFNA1 ZNF524 SUSD1 NID1 ANKRD50 PRICKLE1 SACK1D CDKL2 PLA2G4A EHD3 ZNF521 ZNF358 PFKFB4 PRR5L STK16 TMT1B CDH2 COL7A1 PARP9 PTGER3 GBP1 KRT80 TEK NR5A2 NALF2 APLP1 MGAT5B SEMA4D PABPC4 TMEM200A ZSCAN31 PHLDB3 SKA1 SAA2 NCAM2 SLC25A6 RPL14 AQP9 SCAMP5 PAK2 PLS3 LZTR1 TMEM158 KCNK15 TNFRSF25 PDIA2 PI3 CPNE2 CASP6 HEPH HAS2 GSTA4 GINS3 MAP3K9 FLI1 RACK1 REC8 TYRO3 TAB3 GJA1 CARD11 SLC29A2 ST8SIA1 AP1S3 CRISPLD1 ZFP92 SLC14A1 UPK3B GPX3 DRC11 ZFY HEG1 PODXL DGKH NRP2 CRY1 SMOC1 EVA1B APCDD1 EEF1A1 PLXDC2 BST1 ADH1B PLPP7 HR LUZP1 KCNS1 EMILIN1 CARNS1 METRN GSDMA TNNT1 BAMBI CTSH SMC2 MAMLD1 ELOVL7 RAP1GAP ITGB3 ALPK2 TMEM35A NAB2 MPZL1 STX3 ELK3 ETFB VIM ESRRA BEND7 CRB2 CDH4 ADAMTS14 POLR3G AFAP1L2 EDEM1 IGSF3 TMEM132A TMEM100 FIBIN
